Paper: PMC3493087
Source: Rummagene, which extracts columns of genes from supplementary tables. Genes are given as human symbols even where the study used another organism, and not in the table's order.

Column: mmr-06-03-0466.nxml--Unnamed_0
Caption: in benign prostate tissue or prostate cancer and castrated prostate cancer are listed in **Table I**  Differentially expressed genes in benign prostate tissue samples, prostate cancer samples and samples obtained following surgical castration. aSymbolCRISP3FOSPCGEM1MYBPC1PCA3OR51E2ANPEPDPP4GCNT2HOXC6AGR3RGS1NR4A2DUSP1AMACRLOC728606DLX1VEGFAMSMBTDO2NCAPD3EGR1CD38C15orf48RASD1AGR2SORDC12orf56SFTPA2ST6GALNAC1ACADLEGR3ERGFOSBSCDGNMTCCKPEBP4ATF3HLA-DQA1SELEPENKCD177MALAT1ASPNPSPHSLC14A1HBBSCGB1A1KRT14NEFHTMEM45BGPM6ARLN1GREM1MMECXCL13CYP3A5WIF1
Genes (55): ACADL, AGR2, AGR3, AMACR, ANPEP, ASPN, ATF3, C12orf56, CCK, CD177, CD38, COXFA4L3, CRISP3, CXCL13, CYP3A5, DLX1, DPP4, DUSP1, EGR1, EGR3, ERG, FOS, FOSB, GCNT2, GNMT, GPM6A, GREM1, HBB, HLA-DQA1, HOXC6, KRT14, MME, MSMB, MYBPC1, NCAPD3, NEFH, NR4A2, OR51E2, PEBP4, PENK, PSPH, RASD1, RGS1, RLN1, SCD, SCGB1A1, SELE, SFTPA2, SLC14A1, SORD, ST6GALNAC1, TDO2, TMEM45B, VEGFA, WIF1

Column: mmr-06-03-0466.pdf-1-Unnamed_0
Genes (37): ACADL, AGR2, AGR3, AMACR, ANPEP, ATF3, C12orf56, CCK, CD38, COXFA4L3, CRISP3, DLX1, DPP4, DUSP1, EGR1, EGR3, ERG, FOS, FOSB, GCNT2, GNMT, HLA-DQA1, HOXC6, MSMB, MYBPC1, NCAPD3, NR4A2, OR51E2, PEBP4, RASD1, RGS1, SCD, SFTPA2, SORD, ST6GALNAC1, TDO2, VEGFA

Column: mmr-06-03-0466.pdf-2-Unnamed_0
Genes (17): ASPN, CD177, CXCL13, CYP3A5, GPM6A, GREM1, HBB, KRT14, MME, NEFH, PENK, PSPH, RLN1, SCGB1A1, SELE, SLC14A1, TMEM45B
